Gene lists read by software from the paper's tables and supplementary files (Rummagene). Names were converted to human gene symbols, whatever the organism studied; row order is not kept.

Genes (48): ANK3, ARHGEF26, CA12, CD47, CDK5R1, CDKAL1, CMBL, COCH, CXCR4, DDIT4, DIPK2A, DPYD, ENPP2, EZR, FBN2, IFI16, IGF2BP2, ITGA6, LGALS3, MAP3K8, MCC, MDFIC, MEST, MGST1, MIX23, NXN, OXR1, PALLD, PLOD2, PTPRK, PTPRS, QKI, RBMS1, RCN1, SCHIP1, SERPINE2, SIPA1L2, SLC44A5, SLFN13, SNAI2, SSTR2, TAGLN2, TMEFF1, TRIB3, UTRN, VCAN, VEGFA, ZNF506
Column: ijo-48-01-0367.nxml--Downregulated_genes_specific_to_RB1
Caption: expression was significantly regulated (>2-fold change and p<0.05) in each subtype (Tables I and **II**)  The CDKN2Amt-specific gene signatures in NSCLCSymbolUGT8CDKN2ACTHRC1COCHC14orf132CKBUnknownPITX2PPM1ESYT11NOVPKIBLOC100286937/LOC100287164/RASA4

Genes (10): C14orf132, CDKN2A, CKB, COCH, CTHRC1, PITX2, PKIB, PPM1E, SYT11, UGT8
Column: ijo-48-01-0367.nxml--Unnamed_5

Genes (24): AKR1C1, BACE2, BAMBI, CASP1, CELF2, CLCA2, COL4A1, CP, CSTA, CYBRD1, FSTL1, ICAM1, IFITM1, LOXL2, MATN2, MCAM, NID1, OLR1, PHLDB2, PLK2, QKI, RECK, SOX7, XYLT1
Column: ijo-48-01-0367.nxml--Downregulated_genes_specific_to_CDKN2A

Paper: PMC6903902
